Paper: PMC12513497
Source: Rummagene, which extracts columns of genes from supplementary tables. Genes are given as human symbols even where the study used another organism, and not in the table's order.

Column: jciinsight-10-192361-s074.xlsx-Tabelle1-motif_name
Genes (56): HES1 SP3 CENPB NRF1 ZIC3 ZIC5 YY2 ZIC4 CREB3L4 KLF3 PLAGL2 ELK3 HES2 KLF6 ZBTB7A KLF14 ZBTB33 TCFL5 CREB3 TFCP2 EGR2 KLF10 ETV5 IRF6 KLF11 SP4 ELF2 KLF15 SP1 GLIS2 PAX5 HIF1A E2F1 EGR4 ZFP57 TFAP2C HINFP ELK4 ELF4 TFAP2E GLIS1 KLF13 EGR3 CTCFL TFDP1 E2F6 ELK1 ZIC1 E2F4 SPDEF KLF2 EGR1 SP9 ZBTB14 NFYA TFAP2B

Column: jciinsight-10-192361-s075.xlsx-Ki67_chromvar_motif_CD-PC-gene
Genes (291): PAX6 TFAP2B HOXD11 RAX2 PAX4 HOXB9 RFX5 KLF11 EN1 ZBTB33 PRDM4 ALX3 POU2F1 NFYB NFYC PRRX1 ELF4 JUN GSC E2F3 ZNF740 POU5F1 HOXC9 MEF2A POU4F3 IRF2 SNAI3 RFX4 MEF2D ZNF24 E2F2 KLF4 RBPJ MAZ VAX1 ELF3 TP53 NFIC HSF1 ELK3 BATF GRHL1 EVX1 CTCF STAT3 GATA2 PHOX2B ISX FLI1 PAX3 BARHL1 HOXB5 BSX POU3F1 RELB ETV4 ZBTB7A HOXC12 ELF1 ELF2 NFIB IRF3 NRF1 POU3F4 HOXD9 HOXC8 IRF5 ZBED1 ZNF384 YY1 BARX1 POU6F2 LHX9 TEAD3 IKZF1 HOXA9 JUND NKX6-2 HOXC13 RAX E2F8 KLF3 FIGLA KLF6 SHOX HOXB7 MNX1 LBX2 POU4F1 KLF14 POU2F2 LMX1A GATA4 HOXD13 IRF1 KLF16 BACH2 LBX1 EGR2 GABPA STAT1 GATA3 ETS1 DUXA NFAT5 TEAD2 ZNF140 SP9 JDP2 TEAD1 BATF3 NFYA ARGFX NFATC3 ZIC1 HOXC10 RFX1 CDX4 FOS MEF2C NKX2-2 CEBPD PRRX2 HOXA7 KLF5 ZNF136 SNAI1 CDX1 SP8 BARHL2 PROP1 MEOX2 HOXA13 KLF9 EGR3 CREB3 LMX1B NFKB1 DLX5 POU1F1 KLF10 NHLH2 POU3F2 FOSL2 HOXD12 EVX2 CEBPA MSX1 NFKB2 PAX9 FOSL1 HINFP PHOX2A RFX7 ATF7 ZNF449 PAX1 TFAP2E ERF IRF9 ZNF148 CREM ZFP57 HOXA10 EGR1 DRGX ELF5 SP4 ETV3 ERG HSF2 HSF4 LHX1 GFI1 LHX5 LHX2 SCRT1 EN2 SNAI2 ZIC5 HESX1 GATA6 ETV6 VENTX RFX2 CTCFL IRF7 ELK1 KLF15 HOXA1 NKX6-1 SMAD5 MGA VSX1 TLX2 SPIC NFE2 THAP11 ONECUT3 HOXD8 POU4F2 EGR4 ONECUT2 ELK4 SIX2 HOXB6 TCF4 HOXD10 HOXB8 CDX2 ZEB1 HOXA6 GSC2 MIXL1 RUNX2 ETV5 ISL2 ZNF682 GATA5 HOXC11 E2F4 MSX2 KLF2 GSX1 SP3 IRF6 POU2F3 SIX1 JUNB TBX15 TFDP1 HOXA5 KLF13 NFATC2 ETV1 NFATC4 E2F1 BCL6B ETV2 SRF HLTF SP2 DUX4 TEAD4 EHF PAX5 ETS2 REL LIN54 TCFL5 YY2 TBP ZNF143 VSX2 TFCP2 IRF8 TFAP2C NFATC1 SPDEF ZIC3 ZIC4 ZNF528 IRF4 POU5F1B RELA E2F6 NFIL3 TCF3 MEF2B NFIA NKX6-3 ZKSCAN5 HOXB13 POU3F3 ATF3 ZBTB7B GRHL2 RFX3 SCRT2 UNCX ZNF75D VAX2 FOXC1 FEV SPI1 E2F7 ZBTB14 DLX6 SP1 SPIB GATA1
